Gene lists read by software from the paper's tables and supplementary files (Rummagene). Names were converted to human gene symbols, whatever the organism studied; row order is not kept.

Genes (17): ABHD17C, ACACA, BNC2, BRSK2, CDH2, GPC6, KCNC1, OLFM1, PIP5K1B, PRKCB, RNGTT, RYR2, SETBP1, SLC4A11, UQCRH, USPL1, YWHAE
Column: nihpp-2023.05.30.23290733v3.pdf-1-PGAM5P1

Genes (256): ABHD17C, ACACA, ADAM15, ADGRL3, ADTRP, AK8, AKT3, ALDOA, ALKAL2, ASH1L, ASNS, ATAD2B, ATG10, ATP2A1, ATRNL1, ATXN1L, AUTS2, BACH2, BANK1, BARHL2, BHLHE22, BLK, BMAL1, BNC2, BRSK2, CACNA1C, CACNA1D, CADM2, CAMKMT, CARMIL1, CCDC171, CCDC6, CD276, CD34, CDH2, CDH8, CDK19, CEP170, CHADL, CLDN23, CNTN2, CPEB3, CRYBA1, CTNNA1, CUL3, CYP2D7, CYP7B1, DCDC1, DEFB135, DEFB136, DENND1A, DGKI, DIPK2A, DNAJB1, DPYSL4, DSTYK, DUS3L, EBF1, ECE1, EFNA3, EGR2, EIF4G3, EMB, ENTREP3, EP300, EPHA5, ERI1, ESRRG, ETF1, EXD3, EXOSC1, FAM120B, FAM167A, FARP1, FDFT1, FES, FIGN, FOXN3, FOXP1, FOXP2, FRAT1, FURIN, GABRA2, GABRB1, GABRG1, GABRG3, GALNT7, GATA4, GPC6, GRIN2A, GRIN2B, H1-2, H2AC6, H2BC13, H2BC15, H2BC5, HCN1, HELZ, HFE, HIBADH, HIVEP1, HP1BP3, HTR4, HYDIN, IGF1, IGFBP7, INPP4B, IP6K3, IPO11, KCNAB1, KCNC1, KHDC4, KIAA1328, KIF17, LARGE2, LRFN2, LRRC4C, MACIR, MACROD2, MAP2, MAPK1, MARK3, MEX3A, MFHAS1, MKRN1, MPPED2, MRPL11, MRTFA, MSRA, MSRB3, MSTO1, MTMR9, NCOR1, NEO1, NF1, NFASC, NFIA, NGEF, NLGN1, NMD3, NOA1, NPAS4, NRXN3, NUDT22, OLFM1, OR5V1, ORC5, PARPBP, PC, PCDH7, PGBD1, PHC2, PHF21A, PHLPP2, PIGL, PIP5K1B, POLR2B, POM121L2, PPA2, PPM1F, PPP1R13B, PRAG1, PRKCB, PRSS51, PRSS55, PTCH1, PTPRF, RAB11FIP4, RANGAP1, RASGRF2, RBFOX1, RBM19, RBX1, REST, RGS17, RGS6, RIT1, RNGTT, RP1L1, RUNX1T1, RYR2, SCAND3, SCMH1, SDCCAG8, SDK1, SEMA3F, SEMA6D, SETBP1, SGF29, SHISA6, SIL1, SIX3, SLC12A5, SLC12A9, SLC17A4, SLC24A2, SLC39A8, SLC43A3, SLC4A11, SND1, SOX6, SOX7, SPINK2, SPRY2, SSR2, ST18, STAG1, STK24, STK32C, STPG2, SUMF1, SYT11, TAC1, TANC2, TBCA, TCF20, TCF4, TECR, TET2, TET3, THBS3, TMEM132B, TMEM242, TNFRSF11B, TNKS, TNRC6B, TOX, TRA2B, TRHDE, TRIM27, TRMT61A, TSHZ2, TSHZ3, TSNARE1, TTC19, UBQLN4, UQCRH, USPL1, VRK1, WASHC3, WBP2NL, WDPCP, XKR6, XPNPEP3, YWHAE, YWHAZ, ZBTB10, ZBTB20, ZC3H7B, ZDHHC5, ZFYVE21, ZG16, ZNF362, ZNF536, ZNF568, ZNF800
Column: media-3.xlsx-ST7-Unnamed_10
Caption: confirmed uniformly high concordance between each sample for each phenotype, justifying a meta-analytic approach (**Table S1**)

Genes (145): ABHD17C, ACACA, ADGRL3, AK8, ALDOA, ALKAL2, ATAD2B, ATRNL1, AUTS2, BACH2, BHLHE22, BMAL1, BNC2, BRSK2, CACNA1C, CACNA1D, CADM2, CCDC171, CCDC6, CD276, CD34, CDH2, CDH8, CDK19, CPEB3, CRYBA1, CUL3, DENND1A, DGKI, DIPK2A, DNAJB1, DUS3L, EBF1, EGR2, EIF4G3, EMB, EP300, EPHA5, ESRRG, ETF1, EXD3, FAM120B, FARP1, FIGN, FOXN3, FOXP1, FOXP2, FURIN, GABRA2, GABRB1, GABRG3, GALNT7, GPC6, GRIN2A, GRIN2B, HELZ, HIBADH, HIVEP1, HTR4, HYDIN, INPP4B, IP6K3, IPO11, KCNAB1, KCNC1, KIAA1328, LRFN2, LRRC4C, MACIR, MACROD2, MAP2, MAPK1, MKRN1, MSRB3, MTMR9, NEO1, NF1, NFASC, NFIA, NGEF, NLGN1, NRXN3, NUDT22, OLFM1, ORC5, PARPBP, PHC2, PHF21A, PIGL, PIP5K1B, PPP1R13B, PRKCB, PTCH1, PTPRF, RBFOX1, RBM19, REST, RGS17, RGS6, RNGTT, RUNX1T1, RYR2, SCMH1, SDCCAG8, SDK1, SEMA6D, SETBP1, SHISA6, SLC12A5, SLC12A9, SLC24A2, SLC39A8, SLC4A11, SOX6, SPRY2, ST18, STAG1, STK32C, STPG2, SUMF1, TAC1, TANC2, TBCA, TET2, TET3, THBS3, TMEM132B, TMEM242, TNFRSF11B, TRA2B, TRHDE, TSHZ2, TSHZ3, TSNARE1, UQCRH, USPL1, VRK1, WDPCP, YWHAE, YWHAZ, ZBTB10, ZBTB20, ZDHHC5, ZNF536, ZNF568
Column: media-3.xlsx-ST8-Unnamed_10
Caption: confirmed uniformly high concordance between each sample for each phenotype, justifying a meta-analytic approach (**Table S1**)

Genes (271): ABHD6, ACSS1, ACSS3, ACTR1B, ADH1B, ADH1C, ADH7, AGBL1, AGBL5, ALPK1, ANKRD36, AP1G1, ARAP2, ARHGAP15, ARHGAP27, ARID4A, ARL17B, ARMH4, ASPHD1, ATP1B2, AUTS2, BABAM2, BANK1, BAZ1B, BEND4, BUD31, C2orf15, CAB39L, CADM2, CALB2, CBX5, CCDC33, CDH11, CDH18, CDH4, CDK12, CELF1, CENPE, CHRNA5, CIC, CLDN25, CLN3, CORO1A, CPNE4, CPS1, CRHR1, CUL3, CYP1A2, CYP3A43, DAB1, DACT1, DAG1, DAPP1, DESI1, DNAH2, DNAJC30, DOK7, DPP4, DPP6, DPYSL5, DRD2, DTD1, EFNB3, EHBP1, EIF2B4, EIF2B5, EIF4E, ELAVL2, ETFA, EXOG, FAF1, FAIM2, FANCL, FBXL20, FGF21, FIBCD1, FNBP4, FNDC4, FOXP1, FST, FTO, FUT1, FUT2, FZD9, GCKR, GDF15, GIP, GPN1, GPR139, GPR26, HGFAC, HMGA2, HORMAD2, HS3ST2, HTT, HYDIN, IFT172, IGF2BP1, IGSF9B, IL27, INPP4A, INPP4B, ITGAL, IZUMO1, KANSL1, KIF26A, KLB, KLHL29, KLHL5, LAMTOR3, LARP7, LBH, LIAS, LINGO1, LMX1A, LPCAT4, LRPPRC, LSAMP, MANBA, MAPK3, MAPT, MAST2, MDGA1, METAP1, MGAM, MLF2, MLXIPL, MMEL1, MMRN1, MRPL33, MSANTD1, MTTP, MVP, MYBPC3, MYT1L, NCAM1, NEGR1, NF1, NFATC2IP, NFE2L2, NFKB1, NKAIN1, NR5A1, NREP, NRXN3, NSF, NUCKS1, NUP160, NUPR1, OLA1, ONECUT2, ORC5, OTX1, OTX2, PAX2, PBX1, PDE4B, PGPEP1, PHC2, PHLPP2, PKD1L3, PKHD1, PLXNA4, PMFBP1, PMM1, POLR3H, POU2F2, POU6F2, PPCDC, PPM1G, PPP4C, PRR30, PSMC3, PTGER3, RAB11FIP4, RABGAP1L, RALGPS1, RANGAP1, RAP1GDS1, RASA2, RASGRF2, RASIP1, RBM6, RFC1, RGS12, RMC1, RPS6KA5, RPTOR, RSPO2, RUNX1T1, SACK1E, SBK1, SCAPER, SCN8A, SECISBP2L, SEMA6D, SERPINA1, SEZ6L2, SH2B1, SHBG, SHROOM3, SIX3, SLC30A3, SLC39A13, SLC39A8, SLC4A1AP, SLC4A8, SLC5A11, SLC5A6, SLC75A1, SLF2, SMIM14, SNTB2, SORL1, SP8, SPATA31H1, SPI1, SREBF1, SRR, ST8SIA3, STAT6, STK33, STPG2, SULT1A1, SYT14, TANK, TAOK2, TBC1D10B, TBX6, TCAP, TCF4, TEF, TENM2, TET3, TINAG, TMEM131, TMEM156, TMEM161B, TMEM33, TMPRSS5, TNFSF12, TNRC6A, TOM1L2, TP53, TRIM66, TRPC7, TRPS1, TSPAN5, TTC12, TXNL4B, UBE2K, UGDH, USP28, UTP25, VPS37D, VPS4A, VRK2, WASF3, WDPCP, WDR19, WNT3, WRAP53, XRCC6, XYLB, ZAP70, ZBTB37, ZNF19, ZNF24, ZNF48, ZNF512, ZW10
Column: media-3.xlsx-ST10-Unnamed_10
Caption: confirmed uniformly high concordance between each sample for each phenotype, justifying a meta-analytic approach (**Table S1**)

Genes (124): ABHD6, ACSS1, ACSS3, ACTR1B, ADH1B, AGBL1, ARAP2, ARHGAP15, ARID4A, AUTS2, BANK1, BEND4, BUD31, C2orf15, CAB39L, CADM2, CBX5, CCDC33, CDH18, CDH4, CHRNA5, CIC, CPNE4, CPS1, CUL3, DAB1, DPP4, DPP6, DRD2, DTD1, EHBP1, EIF2B5, ELAVL2, EXOG, FBXL20, FIBCD1, FOXP1, FST, FTO, GCKR, GPR139, HMGA2, HORMAD2, HS3ST2, IGF2BP1, INPP4A, INPP4B, IZUMO1, KIF26A, KLB, KLHL29, LBH, LINGO1, LMX1A, LPCAT4, LSAMP, MAPT, MAST2, MDGA1, MGAM, MLF2, MLXIPL, MMEL1, MMRN1, MSANTD1, MYT1L, NCAM1, NEGR1, NF1, NFE2L2, NKAIN1, NR5A1, NREP, NRXN3, NUCKS1, OLA1, ORC5, OTX2, PBX1, PDE4B, PGPEP1, PHC2, PLXNA4, POLR3H, POU6F2, PTGER3, RABGAP1L, RALGPS1, RASA2, RASGRF2, RBM6, RMC1, RPS6KA5, RPTOR, RSPO2, RUNX1T1, SCAPER, SCN8A, SECISBP2L, SEMA6D, SERPINA1, SHROOM3, SLC39A13, SORL1, SP8, SRR, ST8SIA3, STAT6, SYT14, TANK, TBC1D10B, TCF4, TENM2, TET3, TINAG, TNFSF12, TNRC6A, TOM1L2, TRIM66, TRPC7, TRPS1, VPS4A, WASF3, ZNF24
Column: media-3.xlsx-ST11-Unnamed_10
Caption: confirmed uniformly high concordance between each sample for each phenotype, justifying a meta-analytic approach (**Table S1**)

Genes (27): ACTN2, ADH1B, ADH1C, ARHGAP15, ARID4A, BANK1, C4orf17, DRD2, FANCL, FTO, GCKR, ITGA1, KLB, KRTCAP3, MTTP, PDE4B, PPP4C, RHOA, SEMA6D, SIX3, SLC39A8, SORL1, SPRED2, SRFBP1, TRMT10A, ZDHHC5, ZNF512
Column: media-3.xlsx-ST12-Unnamed_10
Caption: confirmed uniformly high concordance between each sample for each phenotype, justifying a meta-analytic approach (**Table S1**)

Genes (18): ACTN2, ADH1B, ARHGAP15, ARID4A, DRD2, FTO, GCKR, ITGA1, KLB, PDE4B, PPP4C, RHOA, SEMA6D, SLC39A8, SORL1, SPRED2, SRFBP1, ZDHHC5
Column: media-3.xlsx-ST13-Unnamed_10
Caption: confirmed uniformly high concordance between each sample for each phenotype, justifying a meta-analytic approach (**Table S1**)

Genes (420): A3GALT2, ABHD17C, ABRAXAS1, ACHE, ACP1, ADAM15, ADGRL3, AGBL4, AK8, AKT3, ALKAL2, ANAPC4, ANKRD52, AP1G1, ARHGAP19, ARHGEF2, AS3MT, ASAP2, ASH1L, ASNS, ASPHD1, ATG10, ATP2A1, ATRNL1, ATXN2L, AUTS2, BACH2, BAG5, BANK1, BCL11B, BDNF, BEGAIN, BEND7, BHLHE22, BIN3, BLK, BMP3, BNC2, BOC, BORCS7, BRMS1, BTAF1, BTBD18, C8orf74, CA10, CACNA1C, CACNA1D, CADM2, CADPS2, CALB2, CAMKMT, CBX8, CCDC171, CCDC6, CD19, CD248, CDH13, CDH8, CDK14, CDK19, CENPV, CEP170, CHADL, CHMP2B, CHRM3, CLK2, CMTR2, CNNM2, CNPY2, CNTNAP2, CNTNAP4, CNTNAP5, COA8, COLEC10, COQ10A, CPEB3, CPSF6, CPSF7, CRB1, CS, CSMD1, CSRNP3, CTNNA1, CTNNA2, CTNNA3, CTPS1, CTSB, CUL3, CYB561, CYP7B1, DAB1, DAP3, DBN1, DEFB134, DEFB136, DENND1A, DGKI, DIMT1, DIPK2A, DIXDC1, DLAT, DLGAP2, DNAAF10, DNAJB1, DNAJC4, DPYSL4, DSCAM, EBF1, EFNA1, EFNA3, EFNA4-EFNA3, EGR1, EIF2B5, EIF4G1, EIF4G3, EMB, ENOX1, ENTREP3, EP300, EPHA5, EPO, ERI1, ESRRA, ESRRG, ETF1, EVI2A, EVI2B, FAM131A, FAM167A, FAM184A, FAM53B, FDFT1, FDPS, FERMT3, FES, FHIT, FIGN, FOXN3, FOXP1, FOXP2, FRAT1, FRAT2, FSTL5, FURIN, GABRA2, GABRB1, GABRG1, GALNT7, GATA4, GBA1, GCC1, GIN1, GIPC1, GLIS3, GON4L, GPC6, GPR158, GRB10, GRIA1, GRIK4, GRIN2A, GRIN2B, GRK6, GRM5, H1-1, H1-5, H2AC6, H2BC13, H2BC15, H2BC4, H3C12, HCN1, HCN3, HDAC9, HFE, HIBADH, HNRNPR, HP1BP3, HTR4, IGF1, IL23A, INCA1, INPP4B, INSYN1, IPO11, IPO9, ISL1, JAKMIP3, KCNAB1, KCTD13, KCTD19, KHDC4, KIAA1328, KIF17, KIF2A, KIRREL3, KLC1, KLHL29, KRTCAP2, L3MBTL2, LAMTOR2, LARGE2, LHX9, LRFN2, LRFN4, LRP1B, LRRC4, LRRC41, LRRC4C, LRRTM2, MACIR, MAGI2, MAPK1, MARK3, MARVELD3, MDH1, MEX3A, MFHAS1, MMS19, MPPED2, MRPL11, MSRA, MSRB3, MSTO1, MTMR9, MTX1, MUC1, MVB12B, NAA11, NAALADL2, NCOR1, NEGR1, NEK7, NEO1, NF1, NFASC, NFATC2IP, NFIB, NKAPD1, NLGN1, NMD3, NOA1, NPAS4, NRXN1, NRXN3, NT5C2, NTRK2, NUDT22, NUP37, OLFM1, OMG, OR12D3, OR14J1, OR2J1, OR2J2, OR5B12, OR5V1, OTX2, PAM, PARPBP, PCCB, PCDH7, PCDH9, PEX16, PGBD1, PHC2, PHLPP2, PIGL, PINX1, PKLR, PLEKHG4, PLXNA2, PNO1, POFUT3, POLR2B, POPDC1, POU1F1, PPA2, PPIP5K2, PPM1L, PPP1R13B, PPP1R3B, PPP3CC, PPP3R1, PRDM16, PRKCB, PRKG1, PRR7, PTCH1, PTMS, PTPRF, PTPRM, RAB11FIP4, RAB25, RABEP2, RANGAP1, RASGRF2, RBBP5, RBFOX1, RBM19, RCE1, REST, RGS17, RGS6, RIMKLA, RIN1, RIT1, RP1L1, RPS23, RUNX1T1, RYR2, SAMD12, SCAMP3, SCAND3, SCMH1, SDCCAG8, SDHD, SDK1, SEMA6D, SEPSECS, SEPTIN3, SETBP1, SGCZ, SH2B1, SH2D5, SH3YL1, SHISA6, SIL1, SIX3, SLC17A3, SLC24A2, SLC29A2, SLC35C1, SLC35G5, SLC39A5, SLC50A1, SLC9A5, SLFNL1, SND1, SNTG1, SORBS3, SORCS3, SOX2, SOX6, SOX7, SPATA20, SPNS1, SPRY2, SPTSSB, SRP9, SSR2, ST18, STAG1, STIP1, STK24, STK32C, STPG2, SUGCT, SUMF1, SYT11, TANC2, TBC1D5, TBC1D9B, TBX6, TCEA2, TCF4, TECR, TENM2, TET2, TET3, THBS3, TMCC2, TMEM216, TMEM242, TNFRSF11B, TNKS, TNR, TOP6BL, TOX, TPPP3, TRA2B, TRAF3IP2, TRHDE, TRIM27, TRIM38, TRIM46, TRMT61A, TSHZ2, TSNARE1, TTC19, TUFM, UBQLN4, UQCRH, USF2, VRK1, WASHC3, WDPCP, XKR6, XRCC3, YWHAE, YY1AP1, ZBTB10, ZBTB16, ZBTB20, ZC3H7B, ZFYVE21, ZIC4, ZKSCAN3, ZKSCAN4, ZKSCAN8, ZNF436, ZNF536, ZNF568, ZNF793, ZNF800, ZSCAN12, ZSCAN16, ZSCAN31, ZSCAN9, ZSWIM7
Column: media-3.xlsx-ST17-Supplementary_Table_17_452_Bonferroni_significant_results_P_2_66_x_10-6_of_gene-based_association_analyses_MAGMA_for_sensation_seeking_factor
Caption: confirmed uniformly high concordance between each sample for each phenotype, justifying a meta-analytic approach (**Table S1**)

Genes (427): A3GALT2, ABHD17C, ABRAXAS1, ACACA, ACHE, ACP1, ADAM15, ADGRL3, AGBL1, AGBL4, AK8, AKT3, ALKAL2, ANAPC4, ANKRD52, AP1G1, ARHGAP19, ARHGEF2, AS3MT, ASAP2, ASH1L, ASNS, ASPHD1, ATG10, ATP2A1, ATRNL1, ATXN2L, AUTS2, BACH2, BAG5, BANK1, BCL11B, BDNF, BEGAIN, BEND7, BHLHE22, BIN3, BLK, BMP3, BNC2, BOC, BORCS7, BRMS1, BTAF1, BTBD18, C8orf74, CA10, CACNA1C, CACNA1D, CADM2, CADPS2, CALB2, CAMKMT, CASP12, CBX8, CCDC171, CCDC6, CD19, CD248, CDH13, CDH8, CDK14, CDK19, CENPV, CEP170, CHADL, CHMP2B, CHRM3, CLK2, CMTR2, CNNM2, CNPY2, CNTNAP2, CNTNAP4, CNTNAP5, COA8, COLEC10, COQ10A, CPEB3, CPSF6, CPSF7, CRB1, CS, CSMD1, CSRNP3, CTNNA1, CTNNA2, CTNNA3, CTPS1, CTSB, CUL3, CYB561, CYP7B1, DAB1, DAP3, DBN1, DEFB134, DEFB136, DENND1A, DGKI, DIMT1, DIPK2A, DIXDC1, DLAT, DLGAP2, DNAAF10, DNAJB1, DNAJC4, DPYSL4, DSCAM, EBF1, EFNA1, EFNA3, EGR1, EIF2B5, EIF4G1, EIF4G3, EMB, ENOX1, ENTREP3, EP300, EPHA5, EPO, ERI1, ESRRA, ESRRG, ETF1, EVI2A, EVI2B, FAM131A, FAM167A, FAM184A, FAM53B, FDFT1, FDPS, FERMT3, FES, FHIT, FIGN, FOXN3, FOXP1, FOXP2, FRAT1, FRAT2, FSTL5, FURIN, GABRA2, GABRB1, GABRG1, GALNT7, GATA4, GBA1, GCC1, GIN1, GIPC1, GLIS3, GON4L, GPC6, GPR158, GRB10, GRIA1, GRIK4, GRIN2A, GRIN2B, GRK6, GRM5, H1-1, H1-5, H2AC14, H2AC16, H2AC4, H2AC6, H2BC13, H2BC15, H3C11, H3C12, H3C3, H4C13, HCN1, HCN3, HDAC9, HFE, HIBADH, HNRNPR, HP1BP3, HTR4, IGF1, IL23A, INCA1, INPP4B, INSYN1, IPO11, IPO9, ISL1, JAKMIP3, KCNAB1, KCTD13, KCTD19, KHDC4, KIAA1328, KIF17, KIF2A, KIRREL3, KLC1, KLHL29, KRTCAP2, L3MBTL2, LAMTOR2, LARGE2, LHX9, LRFN2, LRFN4, LRP1B, LRRC4, LRRC41, LRRC4C, LRRTM2, MACIR, MAGI2, MAPK1, MARK3, MARVELD3, MDH1, MEX3A, MFHAS1, MMS19, MPPED2, MRPL11, MSRA, MSRB3, MSTO1, MTMR9, MTX1, MUC1, MVB12B, NAA11, NAALADL2, NCOR1, NEGR1, NEK7, NEO1, NF1, NFASC, NFATC2IP, NFIB, NKAPD1, NLGN1, NMD3, NOA1, NPAS4, NRXN1, NRXN3, NT5C2, NTRK2, NUDT22, NUP37, OLFM1, OMG, OR12D3, OR14J1, OR2J1, OR2J2, OR5B12, OR5V1, OTX2, PAM, PARPBP, PCCB, PCDH7, PCDH9, PEX16, PGBD1, PHC2, PHLPP2, PIGL, PINX1, PKLR, PLEKHG4, PLXNA2, PNO1, POFUT3, POLR2B, POPDC1, POU1F1, PPA2, PPIP5K2, PPM1L, PPP1R13B, PPP1R3B, PPP3CC, PPP3R1, PRAG1, PRDM16, PRKCB, PRKG1, PRR7, PTCH1, PTMS, PTPRF, PTPRM, RAB11FIP4, RAB25, RABEP2, RANGAP1, RASGRF2, RBBP5, RBFOX1, RBM19, RCE1, REST, RGS17, RGS6, RIMKLA, RIN1, RIT1, RP1L1, RPS23, RUNX1T1, RYR2, SAMD12, SCAMP3, SCAND3, SCMH1, SDCCAG8, SDHD, SDK1, SEMA6D, SEPSECS, SETBP1, SGCZ, SH2B1, SH2D5, SH3YL1, SHISA6, SIL1, SIX3, SLC17A3, SLC24A2, SLC29A2, SLC35C1, SLC35G5, SLC39A5, SLC50A1, SLC9A5, SLFNL1, SND1, SNTG1, SORBS3, SORCS3, SOX2, SOX6, SOX7, SPATA20, SPNS1, SPRY2, SPTSSB, SRP9, SSR2, ST18, STAG1, STIP1, STK24, STK32C, STPG2, SUGCT, SUMF1, SYT11, TANC2, TBC1D5, TBC1D9B, TBX6, TCEA2, TCF4, TECR, TENM2, TET2, TET3, THBS3, TMCC2, TMEM216, TMEM242, TNFRSF11B, TNKS, TNR, TOP6BL, TOX, TPPP3, TRA2B, TRAF3IP2, TRHDE, TRIM27, TRIM38, TRIM46, TRMT61A, TSHZ2, TSNARE1, TTC19, TUFM, UBQLN4, UQCRH, USF2, VRK1, WASHC3, WDPCP, XKR6, XRCC3, YWHAE, YY1AP1, ZBTB10, ZBTB16, ZBTB20, ZC3H7B, ZFYVE21, ZIC4, ZKSCAN3, ZKSCAN4, ZKSCAN8, ZNF436, ZNF536, ZNF568, ZNF793, ZNF800, ZSCAN12, ZSCAN16, ZSCAN31, ZSCAN9, ZSWIM7
Column: media-3.xlsx-ST17-Unnamed_9
Caption: confirmed uniformly high concordance between each sample for each phenotype, justifying a meta-analytic approach (**Table S1**)

Genes (455): A3GALT2, AASDH, ACP1, ACTN1, ADAM15, ADAMTS9, ADGRL3, ADSL, AFF3, AGTPBP1, AHCYL2, AKT3, ALDOA, ALKAL2, AMD1, ANKRD52, AP1G1, APOBR, AQP10, ARHGEF2, ARID1B, ARL17A, ARL3, AS3MT, ASF1B, ASH1L, ATAD5, ATP2A1, ATP6V0A2, ATRNL1, ATXN1L, AUTS2, B3GALNT1, B4GAT1, BAG5, BBS1, BBS4, BBX, BDNF, BEGAIN, BHLHA9, BLK, BORCS7, BRD8, BRMS1, C2orf78, CACNA1D, CADM2, CARD11, CBX8, CCDC144A, CCDC172, CD34, CDH8, CDK19, CELF4, CENPV, CEP170, CFAP299, CFAP57, CHADL, CHL1, CITED2, CLDN23, CLEC18A, CLK2, CMTR2, CNIH2, CNNM2, CNTN2, COA8, COL5A1, COPRS, COQ10A, CPEB3, CREB3L1, CRY2, CS, CSMD2, CSRNP3, CTNNA1, CTSB, CUL3, CYB561, CYP2F1, DBN1, DDOST, DECR1, DEFB103A, DEFB104A, DEFB107A, DEFB107B, DEFB134, DEFB136, DENND1A, DGKI, DGUOK, DHX15, DIMT1, DIPK2A, DIXDC1, DLAT, DLGAP2, DNAJB1, DNAJC15, DNAJC4, DSTYK, EBF1, EFCAB11, EFNA1, EFNA3, EGR1, EHBP1, EIF3CL, EIF4G3, EIF5, EMB, EML2, ENOX1, ENTREP3, EP300, EPB41L3, EPCAM, ERCC8, ERI1, ESRRG, ETF1, EVI2A, EVI2B, FAM13A, FAM167A, FAM184A, FBXW10B, FDPS, FES, FHIP2A, FHOD1, FIGN, FKBP2, FOXO1, FOXP1, FOXP2, FRAT1, FRAT2, FREM1, FSCN3, FZR1, GABBR1, GABRA2, GABRA4, GABRB1, GALNT7, GALNTL6, GATA4, GBA1, GCC1, GFRA1, GIN1, GIPC1, GOLGA6B, GON4L, GPX6, GRAMD1C, GRIA1, GRIA4, GRIN2A, GRM4, GTF3C6, H1-2, H1-4, H1-5, H1-6, H2AC13, H2BC11, H2BC13, H2BC15, H2BC4, H2BC5, H3C12, H4C3, HACD2, HAMP, HCN3, HFE, HIBADH, HIVEP3, HMGB1, HNRNPR, HP1BP3, HS6ST1, HSD17B3, HSPA9, HTR1F, HTR3B, HYDIN, IL27, IL6R, INPP4B, ISL1, IST1, ITPRID1, JAKMIP3, KCTD13, KDM3B, KDM4A, KHDC4, KIAA1328, KIF17, KIF2A, KLC1, KLC2, KPNA4, KRTCAP2, L3MBTL2, LAMTOR2, LARGE2, LCORL, LHPP, LMO4, LRRC36, LRRC37B, LRRC4, LRRC41, LRRTM2, MACIR, MAGI1, MAL2, MAPK1, MAPKAP1, MARCHF10, MARCHF5, MARK3, MARVELD3, MEX3A, MFHAS1, MGAT4B, MLF2, MPLKIP, MRC2, MRPL11, MRPS30, MSRA, MSTO1, MTMR9, MTSS2, MTX1, MUC1, MUC5AC, MYO1C, NAGA, NCOR1, NEIL2, NEK6, NEO1, NF1, NFASC, NFATC2IP, NKAPD1, NMD3, NPAS4, NPIPB11, NPIPB7, NPIPB8, NQO1, NRXN3, NSD1, NSF, NT5C2, NTRK2, NUDT22, NUFIP2, OMG, OPRM1, OR12D3, OR14J1, OR2J1, OR2J2, OR2J3, OR2W1, OR5V1, PA2G4, PAN2, PAPOLA, PARP8, PDIA6, PEX16, PGAM1, PGBD1, PHC2, PHF5A, PHLPP2, PIGL, PIK3AP1, PIKFYVE, PINX1, PIP4P2, PIP5K1B, PITPNA, PKLR, PLCH2, PLD5, PLEKHG4, PLXNA2, PMVK, PNO1, POP7, POPDC1, POTEF, PPIL2, PPIP5K2, PPP1R13B, PPP1R3B, PPP3R1, PREPL, PRKACA, PRKCA, PRR23D1, PRR23D2, PRR7, PRSS55, PTH2R, PTK6, PTMS, PTN, PTPRF, RAB11FIP4, RABEP2, RANGAP1, RASGRF2, RBX1, RCE1, REC114, REEP2, REST, REV3L, RGS6, RIN1, RIT1, RNF41, RP1L1, RPS23, RUSC1, SAMD14, SCAMP3, SCAND3, SDCCAG8, SDHAF2, SDHAF3, SDK1, SEL1L3, SETBP1, SF3B2, SFXN2, SH2B1, SH2D5, SIL1, SIX3, SLC24A2, SLC25A17, SLC29A2, SLC35G5, SLC38A11, SLC39A14, SLC39A5, SLC3A1, SLC50A1, SLC9A5, SLCO6A1, SLFNL1, SND1, SNX11, SOX7, SPAG11A, SSBP2, STIP1, STK24, STK32C, SYT11, SZT2, TAC1, TAT, TBC1D26, TBC1D5, TBX6, TCEA2, TCF4, TECR, TEF, TENM2, TET2, TET3, THBS3, TIMM17A, TIMM8B, TKT, TLK2, TLL2, TMED4, TMEM18, TNKS, TNNI3K, TOP1, TOX, TPGS2, TRIM46, TRMT61A, TRPT1, TSNARE1, TTC39B, TTI2, TUBA3E, TVP23C, UBE2Q1, UBQLN4, UGP2, UQCC2, UROC1, USF2, UTP6, VAC14, VIP, VPS54, VRK1, WBP1L, WNK2, WNT9B, XKR6, XPNPEP3, XRCC3, YPEL1, YY1AP1, ZBTB10, ZBTB17, ZBTB7B, ZC3H10, ZFP30, ZFYVE21, ZKSCAN3, ZKSCAN4, ZNF165, ZNF292, ZNF436, ZNF512B, ZNF568, ZNF705B, ZNF705D, ZNG1E, ZSCAN12, ZSCAN16, ZSCAN23, ZSCAN31, ZSCAN9, ZSWIM6, ZSWIM7, ZXDC
Column: media-3.xlsx-ST18-Supplementary_Table_18_476_Bonferroni_significant_results_P_2_67_x_10-6_of_gene_based_association_analyses_H-MAGMA_dlPFC_cortical_neurons_for_sensation_seeking_factor
Caption: confirmed uniformly high concordance between each sample for each phenotype, justifying a meta-analytic approach (**Table S1**)

Genes (451): A3GALT2, AASDH, ACP1, ACTN1, ADAM15, ADAMTS9, ADGRL3, ADSL, AFF3, AGTPBP1, AHCYL2, AKT3, ALDOA, ALKAL2, AMD1, ANKRD52, AP1G1, APOBR, AQP10, ARHGEF2, ARID1B, ARL17A, ARL3, AS3MT, ASF1B, ASH1L, ATAD5, ATP2A1, ATP6V0A2, ATRNL1, ATXN1L, AUTS2, B3GALNT1, BAG5, BBS1, BBS4, BBX, BDNF, BEGAIN, BHLHA9, BLK, BORCS7, BRD8, BRMS1, C2orf78, CACNA1D, CADM2, CARD11, CBX8, CCDC144A, CCDC172, CD34, CDH8, CDK19, CELF4, CENPV, CEP170, CFAP299, CFAP57, CHADL, CHL1, CITED2, CLDN23, CLEC18A, CLK2, CMTR2, CNIH2, CNNM2, CNTN2, COA8, COL5A1, COPRS, COQ10A, CPEB3, CREB3L1, CRY2, CS, CSMD2, CSRNP3, CTNNA1, CTSB, CUL3, CYB561, CYP2F1, DBN1, DDOST, DECR1, DEFB103A, DEFB104A, DEFB107A, DEFB107B, DEFB134, DEFB136, DENND1A, DGKI, DGUOK, DHX15, DIMT1, DIPK2A, DIXDC1, DLAT, DLGAP2, DNAJB1, DNAJC15, DNAJC4, DSTYK, EBF1, EFCAB11, EFNA1, EFNA3, EGR1, EHBP1, EIF3CL, EIF4G3, EIF5, EMB, EML2, ENOX1, ENTREP3, EP300, EPB41L3, EPCAM, ERCC8, ERI1, ESRRG, ETF1, EVI2A, EVI2B, FAM13A, FAM167A, FAM184A, FBXW10B, FDPS, FES, FHIP2A, FHOD1, FIGN, FKBP2, FOXO1, FOXP1, FOXP2, FRAT1, FRAT2, FREM1, FSCN3, FZR1, GABBR1, GABRA2, GABRA4, GABRB1, GALNT7, GALNTL6, GATA4, GBA1, GCC1, GFRA1, GIN1, GIPC1, GOLGA6B, GON4L, GPX6, GRAMD1C, GRIA1, GRIA4, GRIN2A, GRM4, GTF3C6, H1-2, H1-4, H1-5, H1-6, H2AC13, H2BC11, H2BC13, H2BC15, H2BC5, H3C12, H4C3, HACD2, HAMP, HCN3, HFE, HIBADH, HIVEP3, HMGB1, HNRNPR, HP1BP3, HS6ST1, HSD17B3, HSPA9, HTR1F, HTR3B, HYDIN, IL27, IL6R, INPP4B, ISL1, IST1, ITPRID1, JAKMIP3, KCTD13, KDM3B, KDM4A, KHDC4, KIAA1328, KIF17, KIF2A, KLC1, KLC2, KPNA4, KRTCAP2, L3MBTL2, LAMTOR2, LARGE2, LCORL, LHPP, LMO4, LRRC36, LRRC37B, LRRC4, LRRC41, LRRTM2, MACIR, MAGI1, MAL2, MAPK1, MAPKAP1, MARK3, MARVELD3, MEX3A, MFHAS1, MGAT4B, MLF2, MPLKIP, MRC2, MRPL11, MRPS30, MSRA, MSTO1, MTMR9, MTSS2, MTX1, MUC1, MUC5AC, MYO1C, NAGA, NCOR1, NEIL2, NEK6, NEO1, NF1, NFASC, NFATC2IP, NKAPD1, NMD3, NPAS4, NPIPB11, NPIPB7, NPIPB8, NQO1, NRXN3, NSD1, NSF, NT5C2, NTRK2, NUDT22, NUFIP2, OMG, OPRM1, OR12D3, OR14J1, OR2J1, OR2J2, OR2J3, OR2W1, OR5V1, PA2G4, PAN2, PAPOLA, PARP8, PDIA6, PEX16, PGAM1, PGBD1, PHC2, PHF5A, PHLPP2, PIGL, PIK3AP1, PIKFYVE, PINX1, PIP4P2, PIP5K1B, PITPNA, PKLR, PLCH2, PLD5, PLEKHG4, PLXNA2, PMVK, PNO1, POP7, POPDC1, POTEF, PPIL2, PPIP5K2, PPP1R13B, PPP1R3B, PPP3R1, PREPL, PRKACA, PRKCA, PRR23D1, PRR23D2, PRR7, PRSS55, PTH2R, PTK6, PTMS, PTN, PTPRF, RAB11FIP4, RABEP2, RANGAP1, RASGRF2, RBX1, RCE1, REC114, REEP2, REST, REV3L, RGS6, RIN1, RIT1, RNF41, RP1L1, RPS23, RUSC1, SAMD14, SCAMP3, SCAND3, SDCCAG8, SDHAF2, SDHAF3, SDK1, SEL1L3, SETBP1, SF3B2, SFXN2, SH2B1, SH2D5, SIL1, SIX3, SLC24A2, SLC25A17, SLC29A2, SLC35G5, SLC38A11, SLC39A14, SLC39A5, SLC3A1, SLC50A1, SLC9A5, SLCO6A1, SLFNL1, SND1, SNX11, SOX7, SPAG11A, SSBP2, STIP1, STK24, STK32C, SYT11, SZT2, TAC1, TAT, TBC1D26, TBC1D5, TBX6, TCEA2, TCF4, TECR, TEF, TENM2, TET2, TET3, THBS3, TIMM17A, TIMM8B, TKT, TLK2, TLL2, TMED4, TMEM18, TNKS, TNNI3K, TOP1, TOX, TPGS2, TRIM46, TRMT61A, TRPT1, TSNARE1, TTC39B, TTI2, TUBA3E, TVP23C, UBE2Q1, UBQLN4, UGP2, UQCC2, UROC1, USF2, UTP6, VAC14, VIP, VPS54, VRK1, WBP1L, WNK2, WNT9B, XKR6, XPNPEP3, XRCC3, YPEL1, YY1AP1, ZBTB10, ZBTB17, ZBTB7B, ZC3H10, ZFP30, ZFYVE21, ZKSCAN3, ZKSCAN4, ZNF165, ZNF292, ZNF436, ZNF512B, ZNF568, ZNF705B, ZNF705D, ZNG1E, ZSCAN12, ZSCAN16, ZSCAN23, ZSCAN31, ZSCAN9, ZSWIM6, ZSWIM7, ZXDC
Column: media-3.xlsx-ST18-Unnamed_9
Caption: confirmed uniformly high concordance between each sample for each phenotype, justifying a meta-analytic approach (**Table S1**)

Genes (650): AASS, ABCG5, ABCG8, ABLIM1, ABRAXAS1, ACOT12, ACTG2, ACTN1, ADAM15, ADAMTS9, ADAP2, ADCK1, ADGRL1, ADGRL2, ADGRL3, ADPGK, AGTPBP1, AK2, AK7, AKAP6, AKT3, ALDH1L1, ALG9, ANKRD52, ANTXR2, ARF5, ARHGAP19, ARHGEF2, ARID1B, ARL14, ARL14EP, ARL3, ARL9, ASCC3, ASF1A, ASH1L, ATAD5, ATP10B, ATRNL1, ATXN2L, AUTS2, BACH2, BAG5, BAK1, BANK1, BBS4, BBX, BDNF, BEND5, BHLHA9, BHLHE22, BLK, BMP10, BNC2, BORCS7, BRD8, BRINP3, BRMS1, BRSK2, BTAF1, C19orf12, C1QC, C2CD2L, C8orf74, CA10, CACNA1C, CACNA1D, CADM2, CALB1, CALB2, CAMKMT, CARD11, CARMIL1, CBX1, CBY3, CCDC149, CCDC171, CCDC178, CCDC186, CCDC191, CCDC92, CCNE1, CCS, CD19, CD200R1L, CD34, CD46, CD47, CDC23, CDC25C, CDC42BPB, CDC73, CDH10, CDH2, CDH8, CDIN1, CDK19, CELF4, CEP112, CEP135, CEP170, CFAP206, CFH, CGA, CHCHD6, CHD1, CHMP2B, CHRM2, CHRNB2, CHST13, CKMT2, CLDN23, CLK2, CMTR2, CMYA5, CNIH2, CNNM2, CNTN2, CNTNAP2, CNTNAP5, COBLL1, COL5A1, COQ10A, CPEB3, CR1L, CR2, CRACD, CRB1, CRB2, CRY2, CRYBA1, CSMD1, CTNNA1, CTNNA3, CTNNAL1, CTPS1, CTSB, CTSC, CUL3, CXXC4, CYLD, CYP17A1, CYP7B1, DAAM2, DAP3, DAZL, DBN1, DCAF4, DCST1, DDC, DDOST, DECR1, DEFB134, DEFB136, DEFB4B, DEK, DENND1A, DENND1B, DGKI, DGUOK, DHX15, DIXDC1, DLAT, DLX5, DNAJB1, DNAJC15, DNAJC4, DPYD, DPYSL4, DRAM1, DRD3, DSTYK, DTL, DUSP11, DUSP26, DYNAP, DYNC2LI1, EFCAB13, EFNA1, EFNA3, EGR1, EHBP1, EIF4G3, EIF5B, ELP2, EMB, EML5, ENOX1, ENTREP3, EP300, EPHA5, EPHA7, EPN3, ERI1, ERICH1, ETF1, EVI2A, EVI2B, EXOC4, EYS, FAM110C, FAM131A, FAM167A, FAM184A, FAM53B, FAM78B, FARP1, FBP2, FDFT1, FDPS, FES, FHIP2A, FHOD3, FIGN, FKBP2, FNDC1, FOXP1, FOXP2, FRAT1, FRAT2, FREM1, FSTL5, FURIN, GABRA2, GABRA4, GABRB1, GABRG1, GADL1, GAL3ST3, GALNT7, GATA4, GBA1, GFRA3, GIGYF1, GIPC1, GLTP, GNS, GON4L, GP1BA, GPC5, GPX5, GPX6, GRAMD1C, GRB14, GRIK4, GRIN2A, GRIN2B, GRM8, GSTO1, GUCA2A, H1-2, H1-5, H1-6, H2AC13, H2AC6, H2BC11, H2BC12, H2BC13, H2BC5, H3C12, H4C11, H4C3, HAMP, HCN1, HCN3, HCN4, HFE, HIGD2B, HMGB4, HMMR, HP1BP3, HS6ST1, HSPA9, HTR1F, HYDIN, IFIT1, IGSF5, IKZF5, IL27, IL6R, INPP4B, IPO11, IPO5, IZUMO3, JAKMIP3, KDM1B, KDM3B, KIAA1328, KIF13A, KIF17, KIF18A, KIF20A, KIF2A, KIRREL3, KLC1, KLHL29, KMT2E, KPNA4, KRTAP8-1, L3MBTL2, LAMTOR2, LAP3, LCOR, LECT2, LGI3, LHPP, LIN28B, LMO4, LRFN5, LRP1B, LRPPRC, LRRC4, LRRC4C, LRRTM2, LZTS1, MACIR, MAGI2, MAK16, MAPK1, MAPKAP1, MARK3, MARVELD3, MAT2B, MDFIC, METTL15, MFHAS1, MICAL2, MITF, MLF2, MMP9, MOCOS, MOCS1, MPPED2, MRC2, MRPL11, MS4A8, MSH2, MSH3, MSL2, MSRA, MSTO1, MTMR9, MTX1, MUC1, MUC5AC, MYBPC1, MYL6B, MYT1L, NAALADL2, NAPRT, NAV3, NBN, NCAPG, NCOR1, NEGR1, NEK6, NEO1, NEUROD6, NF1, NFASC, NFAT5, NFYC, NLGN1, NLRX1, NMD3, NOA1, NOX3, NPAS4, NRP1, NRXN1, NRXN3, NT5C2, NTRK2, NUDT22, NUP37, NUPR1, OGDH, OLFM4, OMG, OR12D3, OR1L1, OR2B2, OR2B3, OR2J2, OR2W1, OTUB1, OTX1, P2RX3, PAICS, PALB2, PAM, PAPOLA, PAQR3, PARD3B, PARP8, PAX4, PCCB, PCDH7, PCDH9, PDGFD, PDIA6, PGBD1, PHC2, PHF21A, PHF5A, PHLPP2, PHYHIP, PIGL, PINX1, PKLR, PLCG1, PLD5, PLXNA1, PLXNA2, PNO1, POM121L2, POMGNT2, POP7, PPIL2, PPIP5K2, PPM1B, PPM1L, PPP1R15B, PPP1R3B, PPP2R3A, PPP3CA, PRKACA, PRKCA, PRKN, PROSER1, PRPF6, PRR15L, PRR7, PRSS16, PRSS55, PSIP1, PSMD2, PTH2R, PTK6, PTMS, PTPRF, PXDNL, QTMAN, RAB27B, RANGAP1, RASGRF2, RBBP5, RBFOX1, RBX1, RCE1, REEP2, REST, REV3L, RFX1, RGS6, RIN1, RIT1, RNF135, RNF41, RP1L1, RPGRIP1L, RPRD1A, RUNX1T1, RUSC1, RXFP4, SALL1, SATB1, SBK1, SCAMP3, SCAND3, SCMH1, SCN2A, SDCCAG8, SDHAF3, SDK2, SDSL, SEMA6D, SETBP1, SEZ6L2, SFXN2, SGCZ, SH2B1, SH2D4A, SH2D5, SH3YL1, SHE, SIDT1, SIL1, SKAP1, SLC16A7, SLC16A9, SLC17A2, SLC22A16, SLC24A2, SLC26A5, SLC26A7, SLC29A2, SLC34A1, SLC35G5, SLC38A11, SLC39A14, SLC39A6, SLC3A1, SLC50A1, SLC5A9, SLC7A11, SLC9A2, SLC9A5, SLFNL1, SLIT1, SMARCC2, SMIM8, SNAPC3, SND1, SNTG1, SNX13, SORCS3, SOX5, SOX6, SOX7, SP2, SPACA9, SPATA20, SPATA6, SPICE1, SPMAP2L, SPMIP7, SPTBN2, SQOR, SRP14, SSBP2, ST13, ST18, STK24, STK32C, STPG2, STRAP, STRBP, SUGT1, SYNE1, SYNGAP1, SYT11, SZT2, TAT, TBC1D5, TBCA, TBX6, TCF4, TDRD10, TEFM, TEKT3, TET2, TET3, TFEC, THADA, THBS3, THRB, TIMM8B, TLL2, TM9SF3, TMC3, TMCO5A, TMEM151A, TMEM182, TMEM252, TMEM87A, TMF1, TNFRSF11A, TNKS, TNN, TOLLIP, TOX, TPD52L2, TPH2, TRAF3, TRARG1, TRIM16, TRIM27, TRIM38, TRIM46, TRIM8, TRMT61A, TRPC6, TRPC7, TRPT1, TRUB1, TTC39B, TTI2, TUFM, TVP23C, TXNDC9, U2SURP, UBE2Q1, UBXN10, USH2A, UTP20, VAC14, VGLL3, VIP, VPS29, VTA1, WBP1L, WDPCP, WDR25, WDR41, WIF1, WNT16, XKR6, XPNPEP3, XRCC3, YPEL1, YWHAZ, YY1AP1, ZBTB20, ZBTB41, ZBTB7B, ZDHHC23, ZEB2, ZFP64, ZFYVE16, ZKSCAN3, ZKSCAN4, ZKSCAN8, ZNF165, ZNF184, ZNF19, ZNF292, ZNF326, ZNF362, ZNF365, ZNF436, ZNF461, ZNF512B, ZNF529, ZNF536, ZNF567, ZNF568, ZNF569, ZNF790, ZNF793, ZNF800, ZNF829, ZNF875, ZSCAN12, ZSCAN16, ZSCAN23, ZSCAN31, ZSCAN9, ZSWIM6, ZSWIM7
Column: media-3.xlsx-ST19-Unnamed_9
Caption: confirmed uniformly high concordance between each sample for each phenotype, justifying a meta-analytic approach (**Table S1**)

Paper: PMC10274973 (part 1 of 2)
